Paper: PMC8421606
Source: Rummagene, which extracts columns of genes from supplementary tables. Genes are given as human symbols even where the study used another organism, and not in the table's order.

Column: Data_Sheet_1.DOCX-3-Gene
Caption: for Hurley stage 3 therapy were consented to provide skin tissue for scRNA-seq analysis (**Supplementary Table 1**)  Click here for additional data file
Genes (11): CXCL9, HLA-DQA2, IL18, CD86, STAT1, CD40, CXCL10, HLA-C, HLA-DRB5, HLA-A, LAMP3
